Paper: PMC8249488
Source: Rummagene, which extracts columns of genes from supplementary tables. Genes are given as human symbols even where the study used another organism, and not in the table's order.

Column: 12348_2021_Article_249.nxml--Affected_eyes_of_AAU_patients_versus_eyes_of_healthy_controls
Caption: yielded similar results when comparing AAU and bacterial keratitis patients with healthy controls (Table **4**)  Top upstream regulatorsNameMAPTAPPTNFTGFß1IL6
Genes (5): MAPT, TNF, TP53, APP, PSEN1

Column: 12348_2021_Article_249.nxml--Affected_eyes_of_bacterial_keratitis_patients_versus_eyes_of_healthy_controls
Caption: yielded similar results when comparing AAU and bacterial keratitis patients with healthy controls (Table **4**)  Top upstream regulatorsNameMAPTAPPTNFTGFß1IL6
Genes (14): KRT19, LTF, KRT4, SCGB2A1, OPRPN, KRT13, SMR3A, SERPIND1, CTSD, APOA1, CHI3L2, CNDP2, CST5, FGG
